Paper: PMC5253685 (part 1 of 2)
Gene lists read by software from the paper's tables and supplementary files (Rummagene). Names were converted to human gene symbols, whatever the organism studied; row order is not kept.

Column: ncomms14122-s8.xlsx-Supplementary_Data_3-Unnamed_1
Caption: Supplementary Data 3Differentially expressed genes from Illumina BeadChips filtered by candidacy for regulation by YAP1/TAZ/TEAD-bound enhancers Excel file containing list of significantly changed genes (P < 0.05) filtered by a gene set of 379 genes shown in a previous report of MDA-MB-231 breast cancer cells to be regulated by YAP1/TAZ/TEAD at enhancers and to exhibit responsiveness to siRNA-based loss of function (Zanconato et al. (2015))
Genes (22): ABHD10, SGO1, U2AF1L4, DPH5, NUP50, AFAP1L1, SETDB2, HACD4, TK1, RPL37, PSRC1, ZRSR2, RPL39L, CPTP, TUBB2B, ANKRD17, PRMT1, ANKRD10, MRPL21, TENT5B, KMT5A, PSMC3IP

Column: ncomms14122-s9.xlsx-1_3_fold_up-TargetID
Caption: Supplementary Data 4Differential gene expression analysis of WSS-exposed PC3 cells treated with control or YAP1 siRNA Excel file containing differential gene expression analysis (P < 0.01, 1.3 fold threshold); siControl (with WSS) versus siYAP1 (with WSS)
Genes (920): TAP1, MFF, LRIG1, ZNF219, DGKA, WSCD1, IGFBP6, RO60, DENND10, SNX16, CLTC, SLC35F5, WAC, RAD21, DNAJC27, TXNDC12, PICALM, SLC39A8, EPSTI1, ZNF226, BIRC2, EID2B, PLA2G7, COL4A6, SPIN4, ANKRD13A, BBIP1, CCDC50, SH3BGRL, TSPAN6, BOLA3, PSMB9, TMEM200C, ZNF32, CA2, STBD1, CAPRIN2, CADPS2, SP110, MAGED2, SARAF, RAPGEF2, PLCL2, ADIPOR2, MXD1, AKR1A1, IL10RB, SLFN11, SACM1L, IGDCC4, MORF4L1, SLC16A6, HLA-E, RAP1B, SLC35B3, ZNF614, DYNLT3, IFT57, ZNF561, SEC11C, CLTRN, SLFN5, SRPK2, SLC38A1, MEIG1, MYPOP, EGFR, CCNG1, IL33, ADCY9, OPN3, PANX2, CD164, ISCA1, RPS6KA2, MED14, RIDA, CNEP1R1, ZNF562, RAB6A, UEVLD, CTPS2, CRLF3, LARP6, RRAS, PPM1M, F2RL1, BNIP3L, ELOVL4, KTN1, DLG5, KRCC1, GFPT1, PGM3, TBC1D8B, HPGD, MOB4, UFM1, SNX19, ZDHHC14, GOLPH3L, UGT2B7, RAB31, MET, BEX4, ALG13, PCMTD1, SCD5, PDGFC, MTDH, ARFIP1, GAS6, VPS36, MMP13, TMEM64, ZNF549, CCDC91, SHTN1, PTP4A1, YIPF4, ANTXR1, ATG10, COXFA4, ITGB1, PDGFRL, ITM2B, PON2, SERPINB7, GORAB, SURF4, FOXP1, SAMD9L, HIF1A, LNPEP, SELENOT, KYAT3, HTRA1, BTN3A2, IGF2BP3, OAS1, DSTN, TMED7, SLC35F3, ZNF260, GPR137C, CRIP2, LSP1, MTMR6, PTBP3, GPRASP2, PTX3, DTL, TMEM167A, PTPN4, BLZF1, ASB8, VAMP4, HINT3, FAM107A, ASF1A, CBFB, APOE, DMC1, SLC35F2, CREB5, RPS23, FERMT2, P4HA1, SLC39A7, SRP19, MBNL1, NAPA, RBM47, ZBTB4, SAR1A, XRN1, IFITM3, ABHD15, RNF213, RNF170, FAM149B1, RAB33B, B3GNT6, SLC35B1, IL11RA, AMD1, SNX3, HEBP2, ABLIM3, TMEM87B, DNAH7, CATSPER1, ZNF514, KPNA7, CCDC69, CYB561, ESPL1, LY96, PLTP, DUSP22, ME1, AIM2, LHFPL6, PLPP3, IVNS1ABP, LGALS3, SHISA3, RHOQ, RBM43, CLDN1, CREB3L2, WWP1, OSBPL6, TMEM140, CXCL10, CSRP2, OSTC, MAPK9, TACC1, IL27RA, ZNF184, P3H4, ZNF823, CPE, YWHAZ, TCEAL8, WDFY1, PALLD, NYNRIN, MAGT1, CYBRD1, PLPP1, HPRT1, PLAAT3, TENT5A, PKIA, FAM156B, FHIP2A, FBXL12, ZNF611, PTP4A2, STAT2, PMP22, PRRT3, ABCC5, VPS50, SHC4, LDHD, OSBP2, CTNNB1, LCN2, NIPSNAP2, ADAMTS1, PNKD, IFI16, SAR1B, APLP2, ZNF227, MUC13, HIGD1A, IL15, MAP1B, ELOVL5, GLT8D1, TMEM59, TDRD7, SMARCA5, FA2H, LIPA, KLF11, KRT17, GSDME, COPS2, G3BP2, OTUD6B, FKBP3, VWA8, SCARA5, ZNF433, PDGFRA, BLTP3A, DSE, POPDC3, DNM1L, CXXC5, MOV10, ADH5, SLC37A3, ZNF654, IFIT1, IMPA2, SPSB1, RPL9, MOCS1, DMAC2L, ROBO1, MAP3K8, EML1, PLCXD3, BTN3A3, ACBD3, DENND4B, CMAS, IFI44, MLEC, ZNF354A, ALDH6A1, FNDC3A, KCTD14, EIF1AX, CD70, CA12, ELOVL6, PRPS2, PJA2, FAM43A, DRAM1, FBLN1, PELI1, CASP4, MPZ, PPP6R3, ZNF177, SMPDL3A, ATG12, GDAP2, MPC1, PEDS1, DSC3, TMED10, SPRY2, FCGR2A, RAB21, ZNF146, SLC35A1, SERPINB2, B3GNT5, ARMCX3, FAM234A, ZNF425, DHRS9, PPARD, PLAAT4, RBPJ, KLHDC9, EIF2AK3, YIPF5, ZNF627, DOCK11, RGS2, PHEX, MEA1, SYT11, NAB1, TMEM17, ISG20, AGR2, LMO7, LAMP3, NBN, CYB5B, SYNGR1, CCDC141, ADD3, KLHL42, ITGA1, UBE2L6, FHL1, CLIC4, ILK, STT3A, ZC3HAV1, KDELR3, PI4K2B, EXT2, TOR1A, KCTD20, RFFL, CPA4, NUCB2, HSDL2, ASPH, CXCL8, IRF6, RRAS2, TBC1D7, FNTB, PIP4P2, SEZ6L2, LAMB2, CLDN11, SGPL1, IFI6, ZNF7, SOX21, VAMP7, TIPRL, WASHC4, RFC1, LRRFIP2, TP53INP1, PEG10, XBP1, SUMO2, CBR3, ZNF33B, DIPK1A, CCPG1, DROSHA, TMEM92, PCTP, MOB1A, ZNF189, RDH14, PRKAR1A, MARVELD3, HCCS, RPS27L, PARP9, PRKRA, NDRG3, MRPL36, ZBTB11, NRBF2, USP48, FCAR, GRPR, TOM1L1, RAB23, PIP4K2A, ARMCX5, JMJD1C, PPP2R5B, GHR, MCEE, SUMO1, SCARA3, SERP1, TGFBR2, CALD1, RSAD2, PLEKHB2, ARMCX6, GOLM2, PTK7, SRPX, MTPN, CCDC85B, NFIA, KCNK12, CEACAM6, KLF4, TM2D3, RAF1, MAL2, ZBTB21, CAPN2, RBCK1, SRD5A1, RFX5, AXIN2, ZNF483, PPM1B, TMEM106B, HS6ST2, SLC7A2, ARF3, PRNP, CYP4B1, SLC25A16, TSLIG3A, ANTXR2, MYL12A, ZNF266, DSEL, NUMB, RNF144A, AZI2, SLC41A2, LAMTOR3, EIF5A2, PC, CTSC, FKBP14, GRAMD2B, RAB8B, UBE2E3, ARV1, XK, CANX, TSPAN13, ARPC5, FYCO1, PNPLA4, KCNK1, GBP2, PNPT1, CCNG2, GOLIM4, ZNF30, SESTD1, UBE2Q2, NUAK2, CDK18, KLHL13, GGPS1, EPOR, FAM8A1, ATP11B, HAS3, ETFRF1, TPK1, TMEM154, GPX2, NAP1L1, GALNT4, OASL, RNF145, PIGS, SH3YL1, ISG20L2, RNF24, ZNF18, PCYOX1, GOLT1B, ERGIC2, ZNF658, STRN, ST8SIA4, USP8, SH3D19, FAM89A, FCHO2, CTSZ, BPNT2, SPINK6, TUBB2B, PRKCH, SEC31A, MXI1, DCBLD2, SNAP23, CNPY4, MED7, CRABP1, ST6GAL1, PHACTR4, CREB1, SLK, SLC2A10, SLC39A11, UGDH, DISP2, PTER, QKI, C1QTNF9B, UBE2D2, OSCAR, B3GALNT1, SGPP1, FAIM, CPZ, PRKCI, MAT2B, TATDN1, ZNF83, TTPAL, NUDT21, GBP1, SCRN3, RSAD1, NDUFA6, FLRT3, MCUB, HMOX2, TCEAL9, IL1RN, CMPK2, WDR41, ZNF91, TRIM9, KRT16, DPYD, SYPL1, PPP2CB, RNF32, TLCD5, INTS8, DHX40, RELN, TM4SF19, RDX, POFUT4, NUP43, TBL1XR1, OAS3, F11R, ESM1, ZNF302, HAS2, KIAA1671, NNT, NMD3, TMEM135, ABCB6, DPP4, MTMR4, HK2, VGF, ANXA1, LPIN2, RAVER2, MAP1LC3B, IFNB1, SHROOM4, TFPI2, BIRC3, ZNF426, GABPB2, SLC50A1, IDO1, TLCD4, TRAM1L1, FAR2, LEMD1, SLC25A51, HCST, ERMP1, YWHAB, HMGN1, SGK1, SLC26A2, NOL3, TOX4, DUSP10, KLF6, ESCO1, ZNF439, MYNN, CD68, STC1, RFX7, BFAR, DNAJB6, IFIH1, TXNDC15, DSC2, SFXN1, ZC3H14, OPTN, CDH11, HSDL1, HNRNPU, SSR1, LAMC1, FOXN3, PRMT2, FOXJ3, ATOSA, MORF4L2, SERPIND1, TERF1, CEP112, NFIB, ZMYM6, EPCAM, RNASE4, RFK, NUDCD2, PHF11, PSMB8, CLGN, BIVM, ASAP2, S1PR3, PPCS, PTGER2, TMEM45A, CCNB1IP1, MFSD11, CXCL6, SELENOM, EAF1, PDLIM5, ZNF181, ZMYM3, KLF2, ZNF558, SPAG9, PAG1, HMGN4, GCNT3, RNF135, GADD45A, PLSCR4, ZNF286A, AGA, CREM, MTAP, ZNF518B, ANO10, HSPB1, CTDSP1, JAZF1, DYRK2, GYG1, OAS2, B3GALT6, ZNF25, ANXA4, SGCE, IL32, AIDA, ING3, ITGA6, GTF3A, CHURC1, MTCP1, SLC25A13, CHAC1, HDGFL3, FBXO8, CDK2AP1, SET, CFB, EIF4E, DENR, ARL5B, CALB1, GNA13, CD47, ATMIN, KANSL1, ZNF613, PITPNM1, ZFP36L1, RP2, STAT1, TCFL5, USP16, KLHL28, SLITRK4, NAP1L3, CISD1, TMEM62, CHPT1, ZNF69, LCP1, LY6H, ENDOD1, PPM1A, ZNF23, ZNF211, SEPHS1, CUTC, MDK, CLCF1, ZSWIM4, PRDM1, KLF5, ZNFX1, CST1, DVL3, GJA1, RNF217, LTB, GMCL1, CST6, TCF4, PSD, FAM162A, HERC5, PARP14, CRYZL1, POT1, ANKRD29, SLC30A9, HACD2, SHISA5, FUT3, TUSC3, RBMS1, MOGS, DDX60, LRRC38, RRAGA, SERINC3, EARS2, IER3IP1, SEC24D, ASAP1, UGP2, ATP1B3, ZNF616, JARID2, SELENON, ATP6V0E1, SAMD9, TIAL1, FBXO2, SLC25A24, PLS3, LYSMD3, MAP3K1, TDP2, SPINK13, SPTLC1, UQCR10, DPY19L4, TPM1, IFIT2, PEDS1-UBE2V1, PRMT6, COPB1, PDE8A, ARL2BP, NAA35, ZNF559, SLC35G2, RCAN1, MAP1S, DSG2, ZNF667, LRRC37B, MX1, RBBP7, RPS6KB1, RBM45, TMEM214, IFI27, CMTR2, CTHRC1, TCP11L2, TMCO1, LCLAT1, TCP1, CASP7, DONSON, FCRLB, OPA1, STING1, SLC22A17, TMEM97, RNF149, VPS26C, ARRDC2, PGM2, ACTR1B, ARHGEF6, RAP2C, KANK1, PTPRK, CYP2J2, ZNF12, TRIM47, LAMP2, MYO3B, TNFSF10, FAM177A1, CLDN8, RAB15, BST2, SKIC3, NT5E, RIGI, RUSC1, RHBDD1, SCN1B, ERAP2, BCL3, WASHC3, STRADB, PABPC1, WLS, NFE2L3, IFITM1, SLC31A1, KITLG, HCFC1R1, IFT20, WIPI1, C1GALT1C1, FCGRT, MGAT2, IFI27L2, KRT34, ARMCX2, SLC16A3, EIF2AK2, SEMA3E, ZNF17, PAPSS1, KLHL3, TNFSF15, MX2, MAP3K3, IFITM2, GET1, HLX, CITED4, IFI35, ATAD1, GABPB1, BTN3A1, FEZ2, FLT3LG, IFIT3, ABHD5, PCDH20, B9D1, TFG, SYTL2, TH, FTSJ1, MALL, GLCCI1, WTAP, ARHGEF5, ACSF2, COG5

Column: ncomms14122-s9.xlsx-1_3_fold_down-TargetID
Genes (853): AQR, UQCR11, ATG16L1, KIF4A, LMAN2L, SSRP1, PSMD10, ZNHIT6, PPM1H, TBX21, PLD6, DICER1, IL18R1, TMC6, AAMP, SNRNP40, POLA2, TGM2, AUH, NUDT3, NIPA1, PSMB2, FAM117B, TEAD4, CDC25A, AP3M1, PIH1D1, DDX55, FAM86B1, TMEM53, E2F5, WFDC3, DDX18, FEM1A, COPS6, CDCA8, P2RY11, HAUS7, TRMT1, HES2, MAP2K3, WDR46, WASHC1, MEF2C, FXR1, NCAPD3, SEC22C, RBM3, JMJD6, ZNF395, PIGM, RPRD1A, NVL, KLHL8, CARS2, KLHL5, MEX3A, SRSF10, PCLAF, MARS2, MVD, MRPS7, SELENOI, SNX6, DYNC1I1, STIM2, FTSJ3, KCTD5, CERS6, SLC45A3, SPAG7, GEMIN4, XPR1, RRS1, FOXQ1, RRP8, POLR3K, TPM3, FNBP1, BMS1, NEK2, NME1, RAB35, ATP6V1C1, PPP3CB, COQ10A, SNX27, PLPP6, URB2, CEMIP2, DDX31, RPL13, POLG, HNRNPUL1, BRMS1, FIZ1, PHLDA1, SNX15, PSEN2, POLR1E, TFB1M, MSMO1, CCT7, CDCA4, RPL13A, PDCD4, FARSA, OVOL2, AHNAK, TENT4B, CDC42EP4, ITPA, DRG1, PRAG1, EZH2, MAP4K5, LETM1, AHCY, CRY2, TOM1L2, NUBP1, NUP50, MCM6, MAGED4B, SMIM11, CABP7, FDX2, ZMYND11, MRTO4, GMEB2, METTL1, TSSC4, GNL2, SNAPC1, LYAR, KLHL36, DCUN1D5, SLC3A2, PRR11, POLE2, RTEL1, SNRNP35, CDH7, CCT2, SACK1D, UBE2I, SRP9, PLAGL2, ATG4B, ZBTB44, CDC45, MRM2, RNPEP, SIK1, SNX8, RPL7L1, MCM7, GGA3, LCMT1, LMNB1, PEX2, XRCC6, ARIH2, LRRC23, FAF2, DECR2, CCDC14, TES, PRR3, SLC37A4, CEP135, DUSP2, ADSL, CCNB2, PKP4, TSFM, PSMC3, TMEM43, AADAT, TTC13, DNAJC9, EIF4G2, PPID, POLA1, KIF22, MMAB, PTGFRN, RALGDS, SUGP1, LRPAP1, CDC25B, NSFL1C, GATB, TIMM10, ANKRD39, MRPL23, TRAPPC2L, SERBP1, MIEF1, MECOM, TOP1, NSMF, STK38, THOC3, INSIG1, ST3GAL3, SUN2, PTCD1, MTX3, CEP55, SPNS1, F8A1, MCM8, NOL12, KIAA0586, PAIP2, CDC42, ELL, HMGCR, CDKN2D, ANKRD28, BYSL, ZDHHC4, NPM3, AFMID, POLR2D, MCM2, AVPI1, CPOX, VIRMA, RPS3, SERTAD2, LHX6, RPS15, MTHFD1, ACYP1, WWC1, MIPOL1, CENPN, CSDE1, HABP4, RPS4X, CHCHD4, WDR4, ZMAT2, MND1, TOP2A, MCM4, H2BC11, IFRD2, PECR, PCBP2, CLDND2, CENPB, SAE1, PPAT, ACTR5, GTF2IRD2B, EIF3CL, ZDHHC6, CS, MRPS17, PIAS3, LAMTOR2, RPL8, PBK, AKAP12, RPL9, REXO4, PSMD4, RPL14, PEA15, HNRNPA3, ZWILCH, PPP1R8, ZNF652, FCHSD2, TAF15, DPH3, MICA, KRAS, EXOSC5, DIABLO, PSPH, PMEPA1, EIF4EBP1, UBIAD1, NTNG1, CAT, UBE2T, SAMD5, SCD, RNF44, PBX2, TSR2, PPM1F, NOP16, SNRPD3, NUP85, FASTKD4, SAFB, GLS, ATG7, SNTB1, PTBP1, CKS2, GSDMA, TOMM22, PSMD8, GIGYF2, MGAT4A, CCP110, NME2, AFAP1, DYNC1H1, MYO19, DCK, RPS15A, NXF1, SNRPF, FBXW11, ERBB3, EMC6, RBM28, CCDC12, BCL2L12, CTTN, XKR8, RNF41, CSTF1, PTGES, IL13RA1, FGFRL1, TUBB4B, CUX1, GALE, DUT, CFL2, LAMP2, AARSD1, RPS24, ELOA, YAP1, RUNX1, SMAGP, AIMP2, CXADR, TJAP1, DUSP1, HINFP, BAG3, SDHC, RPL36, CENPA, PLK4, SPEN, GNL3L, BCS1L, TOMM20, ZMYND19, FEN1, CEP85, TUBB, CTSH, DEF8, ASCC2, RPL34, HNRNPM, TPST1, PPIE, SUZ12, RAD21, THYN1, CLIP4, TOP1MT, RRM2, DYNLRB1, SURF6, TMTC3, TROAP, TYW1B, RBBP4, CCDC28B, PPP1R15A, PLAC8, CLK3, LYZ, MIDN, SLC11A2, TOMM40, EDC4, TARBP2, POLR2A, POFUT2, RPA2, ANKRD1, CDCA5, PIK3C2B, UBE2E1, GLMN, NUP37, PLEKHA2, CLDN12, PUF60, STARD7, RPL17, NCBP1, ARL6IP1, FGD3, SLC35B4, SLC5A6, PLOD2, CALML4, RPS9, MIER1, MYH9, SLC25A24, TMEM87A, STX10, ELOVL1, TAF8, POP1, DPY30, VPS16, MRPL21, QRICH1, PDXK, MAPK6, DBT, PMAIP1, SLC25A6, CHD4, EBPL, EIF2B5, DPP7, ARL4A, RBFOX2, RUVBL1, TIMCC, XRN2, TBC1D16, ANO1, DCPS, ZW10, CRK, STMN1, IFT52, SDHAF1, PFDN2, ODF2L, PDCL3, STX6, TTL, SLIT2, RPL29, CPSF2, GTPBP6, TFIP11, SNRPB, ADRB2, TCERG1, WDR26, SLBP, MT1X, KRT7, SURF2, GNG10, SLC71A1, PHB1, SETD3, IL33R, RNF144B, MAPRE1, KHSRP, AURKB, KLLN, NUAK1, ATF5, TIA1, FLVCR2, PNISR, CDC23, L2HGDH, EBP, DSCC1, SF3A3, CBX7, SLC25A17, NSDHL, USP7, KCNJ2, VPS25, CDKN2B, EIF5B, MRI1, DERL2, EIF3L, PIAS4, EIF4A1, TKT, NOP2, PIM2, VPS37B, EEPD1, MELK, ACAT2, DNLZ, TMUB2, CCND1, GPN1, RAD54B, SLC6A8, COMMD8, RDH10, PVR, SCML1, CSNK1A1, TEX10, RANBP1, CNNM3, RNPS1, DDX54, ADCK2, OSR1, AP5M1, ZNF317, ELAVL1, HSPA4, MCTP1, PRCC, ZWINT, HIF1AN, CNIH4, SRP72, RRM1, FBL, KDM1A, SWAP70, GCSH, TRNP1, POC1A, TMEM115, WDR74, MRPL9, CFL1, ATP5MC1, GATD1, FAM3C, CMPK1, AMMECR1, LSM3, HIC2, RFC3, GAD1, ECI1, GLE1, DHX37, ECHDC2, UBE3A, MGST1, TFDP2, NGRN, PLEKHO1, ADK, EIF4H, GCSAM, KIF2C, EEF2KMT, RPL6, GAR1, RABEPK, NOX5, TBCCD1, HOXA9, GPATCH4, RUMY1, EMILIN2, TRAP1, POLR1D, MRPL22, TNFRSF21, HSD17B2, FDFT1, FNBP1L, BRWD1, NARF, TXNRD2, OSBPL3, BIRC5, RPS19BP1, GINS3, H2AC4, HOXC8, HJURP, NEXN, CCNA2, MRPL37, B4GALT3, MCL1, SH3PXD2A, TRIM33, FASN, PITPNA, INPP1, SAMM50, UBE3C, POLR3G, RFWD3, CD59, ZMAT5, IDH3A, TMEM138, SOCS3, WRAP53, FNIP1, HNRNPAB, NCAPG2, EEF1B2, SLC25A26, SLC45A4, GSTZ1, PRPS1, SS18, CAB39L, XPO6, KRT80, CDK5RAP2, RBM14, CMTM7, NT5C3B, DHX34, TRIP13, PRC1, BLVRA, KIF20B, MRPS9, FAM168B, RRP1, HNRNPH2, EIF1AX, ALKBH1, EPAS1, PTTG1, POLR3H, E2F1, CENPM, NAT9, CCT3, IGSF3, CHCHD6, DEPDC1, SPDL1, SPAST, PGM2L1, CNIH1, AP2B1, PRSS23, DNAJC25-GNG10, CDC20, DEPDC1B, MYOF, PRKDC, RPL28, EIF4EBP2, ACOT2, FAM24B, ABR, PQBP1, NOP53, FBLN1, PDCD2, S100A2, TPX2, PGS1, CHKA, ASB1, TAF5L, BRI3BP, ZNF174, COA4, CKAP2L, COQ3, NUDC, HAUS4, POLR2L, MCM3, HNRNPA1, RBM4, POGLUT1, UBA52, CILK1, FZD4, MEF2D, TCN1, ZNF296, BTF3, TRAPPC3, KIF20A, GLO1, PPIH, RAB2B, TRIB2, SPA17, MRPS18A, RAE1, GPRC5C, SDC4, PTPRR, IDI1, RCC1L, DHX9, NAPB, DENND6A, RPUSD3, CSTF3, POLR3F, ENDOG, LSM14A, TIMM44, PER3, QSOX2, INTS10, MYC, KIFC1, HACD3, DPP3, DHCR24, H4C3, ZZEF1, ATXN1, NSMCE2, THUMPD1, AIFM1, NTMT1, LONP2, ZNF695, SCPEP1, SNTB2, POLR1G, SLC25A25, MAP3K14, HSPD1, AGPAT2, SERTAD4, SQLE, PRICKLE1, TENT5C, GPR180, EXO1, ZBED4, H2AC25, MRM3, CREG1, KIF23, ASF1B, ALG3, HMMR, AEN, DCAF7, LRPPRC, BTBD7, ALG10B, TFAM, RPL32, GFOD2, EIF2A, CIPC, LDAF1, VPS33A, VEGFA, RPS2, SLC25A19, UPF1, AURKA, INCENP, KLHL9, FAM53C, TMEM156, KPNA2, ATXN1L, UBE2Q1, ATAD2, POLQ, FASTKD5, TMEM131L, DDX19B, RPS7, PGAM5, RPL4, POLB, PHACTR3, CTU1, HMGB3, HNRNPA1L2, ARHGAP19, RUMY4, CASP3, SLC22A5, ZFP36L2, FRMD5, MKNK2, R3HDM1, NIN, B9D2, EBNA1BP2, ZNF280C, FKBP4, TDG, KLF12, KRT18, CCDC77, ICMT, SEMA5A, ZNF707, USP12, TMEM186, GDF15, NOP56, POLE3, IDH3B, NHP2, RPS21, PXDN, LYRM1, SNAPC4, THBS1, ARL5A, FRMD8, FANCI, PAM16, CSNK1E, PDRG1, ZNF784, APEX1, RBMX, SLC9A6, SKP2, MRPL35, IP6K2, PDE9A, CSNK1G1, AXL, RPLP0, UBE2C, HES1, NCLN, NEMP1, FDPS, LRWD1, UIMC1, YWHAQ, LMNA, NCAPG

Column: ncomms14122-s9.xlsx-P_0_01_all_genes-TargetID
Genes (1767): CA2, TRAP1, MCEE, GHR, MTHFD1, DNAH7, TIAL1, TBC1D7, RBFOX2, RPL34, SHROOM4, FOXP1, IFI27L2, SUZ12, FYCO1, FDFT1, LNPEP, AIM2, UBE2E3, ASB8, NOL3, HMMR, HS6ST2, ZNF658, PDCD2, GAD1, SLC50A1, HDGFL3, PTK7, MOV10, STK38, RIDA, SOX21, EXOSC5, TRAPPC2L, IL1RN, TPST1, ZNF302, SAMD5, TOMM40, RPL13, RAB21, NYNRIN, PSMD4, ATP5MC1, PITPNA, QRICH1, CLDN8, DDX55, RPL4, RAF1, IER3IP1, KCTD5, NEXN, TMEM186, YIPF5, IFI27, S100A2, DHCR24, PPM1F, CMAS, CDK2AP1, MVD, XRN1, DSEL, RPL36, RPL8, ACAT2, HSDL1, CRK, SERBP1, TRNP1, UGT2B7, EGFR, ZNF286A, ADCK2, SH3BGRL, CXCL10, DSE, OVOL2, MIDN, SACM1L, PPP6R3, KLF12, SLC25A26, TRIM9, POT1, UBE2E1, ARL4A, SP110, ARHGEF6, PSMD8, GRAMD2B, RPA2, TNFSF15, LAMTOR3, PCDH20, RHBDD1, TRMT1, ATG12, PIAS4, TXNDC15, TMEM43, TOMM22, YIPF4, DHRS9, CMPK1, KLHL3, IMPA2, AZI2, SAE1, ACOT2, IFITM1, PI4K2B, ZNF561, NARF, AP5M1, MCUB, TSPAN13, POLQ, RFC3, MT1X, DRG1, IDH3B, SLC25A19, HINT3, PLPP3, CEP112, PTTG1, SPAG7, NME2, NSMF, ABHD5, LMNA, TGFBR2, CD47, TPX2, TATDN1, ADD3, ADIPOR2, PKP4, HES1, HNRNPUL1, CHCHD4, CENPM, RBM45, CMTM7, ASB1, VEGFA, KIF23, KLHL36, CTPS2, RIGI, EBPL, SLC35F2, FCHO2, SRD5A1, PRPS1, GJA1, BST2, TIMM44, UBE2Q1, TMED7, MRTO4, SLC9A6, TFPI2, TFB1M, H2AC4, DNLZ, GMCL1, MX2, RNF135, GOLIM4, MEF2C, RAB23, DPH3, MEIG1, CDCA4, DPP4, RNF213, SERINC3, TGM2, BIRC3, RPS27L, FERMT2, ZNF439, AQR, CTSZ, HABP4, FAM162A, ATF5, P2RY11, FCAR, FBXO2, CANX, POLR2D, CYB561, CEP85, RPS15A, PLK4, ZNHIT6, UEVLD, TXNDC12, EIF2AK3, RFC1, RFK, FAIM, FHIP2A, SF3A3, CCNB2, JMJD6, PLEKHO1, CTSC, RTEL1, SNAPC1, MAPK9, PRMT2, SLBP, SLC37A3, DENND10, LSM3, TOM1L2, HLA-E, SAR1A, WIPI1, ACTR5, FRMD5, ZNF174, RPS6KB1, EIF2A, ALDH6A1, TNFRSF21, BIRC2, THUMPD1, ANTXR1, MAP3K14, TAF15, LRRC37B, SLITRK4, RRAS, EARS2, CYP4B1, HCST, POLR3K, RAE1, POP1, AP3M1, CLTC, PNPLA4, UGDH, F11R, SHC4, EIF4EBP2, SWAP70, PEG10, CRYZL1, SGCE, SRP19, HACD3, NIPA1, CTHRC1, ZNF483, MYC, CRLF3, ATG7, ACBD3, SUGP1, CXCL6, PGM2L1, GLMN, IFIT2, NUP43, CSNK1E, MIEF1, AKR1A1, RPS9, RPS15, POPDC3, ZMYND11, ATP11B, BRI3BP, EEF2KMT, CCND1, CCDC50, TYW1B, TM2D3, DIABLO, H2AC25, EXO1, SPIN4, ZNF562, MEA1, ZWILCH, LCLAT1, UBE3C, RBM14, WDR4, ZNF7, RPL14, KCTD20, PDGFRA, SCML1, MAP3K8, PRKAR1A, FEN1, ZNF652, EIF3L, PTP4A2, SURF2, SEC22C, PPP1R15A, ISG20, KDELR3, R3HDM1, CDH7, CSNK1G1, FASTKD5, RO60, SLC35B1, SNX19, PRKRA, MTMR4, DNAJC25-GNG10, DPY19L4, WAC, CMPK2, HERC5, LYAR, MORF4L2, WFDC3, AGR2, PRPS2, CEACAM6, OSBP2, GDAP2, LEMD1, PPP2CB, TM4SF19, PMEPA1, MSMO1, AADAT, CFB, PTBP3, OPTN, CTTN, PPP3CB, H4C3, PECR, CEP135, TRIB2, PLD6, CERS6, CDCA8, ZNF280C, AMMECR1, PPM1A, EML1, SAMM50, GABPB1, ELOA, VPS16, CEMIP2, MGAT4A, FAM117B, DEF8, KLHL13, CENPB, UQCR10, UPF1, SMIM11, CREB5, GCSH, IGDCC4, RPS7, PKIA, GBP1, TENT5C, ZNF189, SNX16, ABLIM3, ACTR1B, GBP2, AURKA, RNPEP, DENR, QSOX2, AEN, MLEC, ZNF33B, LAMTOR2, IFI44, ME1, ANXA1, RBM47, ZNF32, BLTP3A, MRPL35, CST1, NOP16, ZNF260, HAUS7, LRPPRC, CKAP2L, PLAGL2, KLHL9, TOX4, SCARA3, PRNP, SNTB1, PLA2G7, LRRFIP2, LAMP2, NTMT1, CSNK1A1, BEX4, PCLAF, HAUS4, TMC6, MDK, PDGFC, KRT34, TKT, ATG16L1, MCM7, MTCP1, DICER1, MET, SYNGR1, DHX37, ZNF518B, CCT7, AIDA, RUVBL1, ZMYM6, FAM234A, AGPAT2, PIGM, ATAD1, FBLN1, DYNC1H1, HMGN1, SPSB1, ANO1, ITM2B, SLC25A24, PBK, WASHC4, FOXQ1, TRAPPC3, MECOM, ENDOD1, ASCC2, ARHGAP19, NUAK2, SLC7A2, ADSL, COPS2, SLC45A4, EID2B, F8A1, CAPRIN2, DYNLT3, POLR3H, FAR2, ST6GAL1, CDC25A, TMEM131L, NAA35, ZNF613, LCP1, GAR1, OAS1, DCK, BTBD7, MED14, NAPA, HJURP, DYNC1I1, CTU1, MMAB, PPIE, PIK3C2B, PICALM, MELK, MYOF, UGP2, ZWINT, ANKRD39, SLC11A2, PGAM5, RPL7L1, PTPN4, PPM1M, FBXO8, CUTC, TIPRL, SLC22A5, CITED4, NNT, MYO19, USP7, CTDSP1, CENPA, CDK18, SLC25A13, GINS3, COG5, CNEP1R1, DENND6A, GORAB, SNRNP40, GATD1, STARD7, EBP, FKBP3, KLHL28, TDG, ZNF433, SEPHS1, RAB2B, UBIAD1, POLB, KYAT3, CARS2, TSSC4, XPO6, PDXK, POLR3F, STBD1, TMEM135, MRPL22, HMGCR, EMC6, EIF2B5, DLG5, GDF15, KLF4, ZNF514, RAB33B, MRPL37, RHOQ, TROAP, ZBTB4, FLRT3, SLC6A8, KCTD14, TSFM, PVR, PHB1, NAP1L3, HMGN4, IDH3A, SH3PXD2A, RPS24, PSMD10, PER3, NXF1, TUBB4B, MRPS17, GNL2, ADCY9, PPP1R8, B3GALNT1, ASF1A, LYRM1, FCGR2A, LTB, NAP1L1, SLC39A8, BCL2L12, ROBO1, ZNF707, POFUT4, RUMY1, MCM4, CMTR2, GLT8D1, RAVER2, SYPL1, ZNF30, RNF144A, LARP6, ALG13, WDR46, MAP1LC3B, IP6K2, SHISA3, IRF6, UIMC1, MKNK2, SPRY2, JARID2, SNX6, XKR8, STX10, TTC13, TAP1, BBIP1, IFIH1, CSTF1, RDH10, UBE2T, LMAN2L, POLR1E, BAG3, UBE2C, SMPDL3A, MRPS9, B4GALT3, EBNA1BP2, FNBP1, KLHL8, EAF1, PARP14, SLC3A2, ZNF823, GADD45A, SLC37A4, AARSD1, HCCS, LRRC23, HPGD, CUX1, SSR1, SLC35F5, MTAP, HIC2, PNKD, GRPR, PTPRK, TBCCD1, RAD21, PLOD2, GGPS1, FAM53C, KIAA0586, AVPI1, PUF60, MARS2, CCT2, B3GNT5, OSCAR, KLF11, DDX60, NIPSNAP2, WDR74, AURKB, IL13RA1, AIFM1, SYT11, SERTAD2, GPRC5C, CCP110, CLGN, CDH11, BPNT2, TJAP1, DHX40, ESM1, PRAG1, EIF4A1, TBC1D8B, CASP3, NIN, PTBP1, FANCI, PARP9, RNF41, STMN1, RBCK1, MAL2, PPM1H, SNAPC4, MFF, WLS, DEPDC1B, KDM1A, VAMP7, SLC5A6, LAMC1, ZNF227, SRPK2, DONSON, AIMP2, TOMM20, SLFN5, SLC25A17, NRBF2, PTER, SAFB, ELOVL6, TACC1, POLR1D, IVNS1ABP, CRY2, TMEM154, XPR1, CCDC12, IL18R1, ARRDC2, RAPGEF2, GPX2, TMTC3, GSDMA, EZH2, TMEM87A, HSDL2, SNTB2, DSCC1, NUP85, FBXW11, RBMX, HAS3, SNX15, MXD1, ZMAT2, NUCB2, QKI, TMEM62, ATP6V1C1, DCUN1D5, TDRD7, NCLN, ASAP1, TENT5A, PRC1, CTNNB1, IFI16, NFIA, PDE9A, GSTZ1, SESTD1, TOP2A, GLCCI1, TSR2, MAP3K1, MRPS7, PIM2, RBM28, PEDS1-UBE2V1, PDLIM5, RPL32, NT5E, YAP1, TCEAL9, MAP2K3, FASTKD4, MRM3, B3GALT6, BTF3, CATSPER1, ISG20L2, IFT20, ELOVL5, PC, PITPNM1, DPY30, MTX3, GGA3, CALD1, ZNF627, CYBRD1, SUMO2, RANBP1, EXT2, COQ10A, TOM1L1, SNRPD3, CLIC4, IL32, RDH14, FZD4, ZNF177, CDK5RAP2, FAM149B1, PFDN2, EIF1AX, TLCD5, HNRNPAB, POLR2L, PON2, LRPAP1, RRM2, FASN, ING3, PLPP1, CHD4, PIH1D1, CCPG1, COL4A6, YWHAQ, P3H4, DUSP1, BRMS1, FXR1, KRT17, PNISR, HMOX2, SLC41A2, NUP50, SH3YL1, PAM16, PRDM1, GYG1, SNX8, SEZ6L2, ARL5B, ZW10, NPM3, TMEM87B, MMP13, YWHAB, KHSRP, IFI6, KLF5, BFAR, SEC11C, DUT, FAM24B, PRICKLE1, CABP7, PTGES, RNF24, PLTP, COXFA4, ELOVL4, VWA8, ESCO1, FAF2, HPRT1, GAS6, ZNF317, NFE2L3, C1QTNF9B, RRAS2, LHFPL6, CILK1, HTRA1, FTSJ3, BNIP3L, DNAJC9, MCTP1, CXCL8, LCN2, NAPB, ANKRD13A, BTN3A1, RFX7, NOL12, MAGED4B, VPS37B, MED7, GNG10, CEP55, ZNF184, RRM1, PSMC3, IL11RA, PMP22, RPL17, ARFIP1, DGKA, DUSP22, CASP7, CIPC, RAD54B, CISD1, HSPB1, MYH9, RPS19BP1, PELI1, FA2H, CLCF1, KIF2C, MPC1, TIMM10, SELENON, RPS23, ZNF69, IFRD2, ARMCX5, IFIT3, FAM43A, EIF4EBP1, SOCS3, GPR180, PHACTR3, LYSMD3, POLA2, DDX31, UBE2D2, HAS2, GTPBP6, NCAPG, CNPY4, ADK, ST8SIA4, SCPEP1, XRCC6, LRIG1, GOLPH3L, ELAVL1, ERMP1, RALGDS, ZNF549, TRAM1L1, CCT3, STIM2, KLHL5, S1PR3, TCEAL8, ANKRD1, SLFN11, ALG3, NCAPG2, RBM4, SLC35G2, BLZF1, PEX2, MAP1S, CS, GPATCH4, SAMD9L, ELL, LDHD, RPLP0, TBL1XR1, ZC3H14, RRS1, PALLD, GPN1, CRIP2, PLEKHA2, UBA52, DCAF7, CHAC1, GEMIN4, PLPP6, TFAM, AUH, RNPS1, E2F5, PCYOX1, PGS1, AXL, NAT9, DPYD, TTPAL, EIF5B, MPZ, ZNF12, CCDC91, THOC3, GALE, ATP6V0E1, SLC39A11, CPZ, NDUFA6, GLS, ABCB6, POLR1G, ECI1, TIA1, G3BP2, ABCC5, SGPP1, TFIP11, SLC16A3, FKBP4, CLTRN, TMEM64, PHEX, TMEM167A, ZNF667, MRM2, CPOX, RPL13A, ITGA1, PRMT6, ANKRD28, IGFBP6, SLC71A1, RUMY4, WSCD1, USP8, RAB15, NBN, NEMP1, SURF4, NUDT3, PEA15, CCDC77, TBC1D16, RNF145, ITGB1, EIF3CL, RBMS1, ARMCX3, ZNF784, SPDL1, SIK1, ZNF23, SLC25A51, SNRPF, PRKDC, SLC31A1, PQBP1, CSTF3, SLC25A25, STX6, E2F1, DENND4B, CALB1, SERP1, TCN1, RPS4X, NUBP1, ITPA, SLC30A9, NTNG1, TH, BYSL, NOX5, RPS2, ZNF211, SNAP23, EIF5A2, ECHDC2, TRIM47, PHLDA1, IFT57, ANXA4, RPS21, DYNLRB1, ST3GAL3, MORF4L1, KPNA2, DDX18, RPUSD3, MTMR6, INTS10, MRPL21, DDX19B, FNIP1, OAS2, ARL6IP1, PTCD1, RCC1L, TMEM17, DMC1, TCF4, TNFSF10, IL27RA, MYNN, ZNF17, IFT52, ARMCX2, ASPH, CAB39L, PXDN, TARBP2, BMS1, FNTB, CENPN, COA4, WASHC1, DERL2, GLE1, CDCA5, MOB4, WWC1, MYL12A, SUN2, CCDC14, CNIH1, MOCS1, OSTC, NOP2, RCAN1, RPL28, ASF1B, GFOD2, MXI1, COQ3, AHCY, FAM89A, SLC16A6, PANX2, DISP2, SKP2, RPS3, RSAD2, PEDS1, PSMB8, MRPS18A, L2HGDH, SELENOI, MCL1, SCN1B, TPM1, SCARA5, RUSC1, POLA1, ZNF91, NUDT21, TRIM33, RPRD1A, POLG, CFL1, HNRNPH2, LY6H, SPINK6, APLP2, CREB1, TMEM59, PLAAT4, EIF4H, RNF170, SETD3, TPK1, PSMB9, MCM3, CHPT1, MYPOP, KRCC1, CDC20, SLC39A7, CCDC28B, NME1, KCNK1, IGF2BP3, TMUB2, DOCK11, RPL6, CXXC5, ZNF181, CDC23, DROSHA, FAM168B, INCENP, PRR3, SLC35A1, PTGFRN, PLAAT3, COPS6, SNX27, MAGT1, LYZ, LPIN2, IFIT1, MGAT2, IL33, UBE2Q2, RAB6A, KIF20A, CLK3, GATB, IFNB1, KRT16, TENT4B, XRN2, WDFY1, OPN3, HACD2, STT3A, FLT3LG, PRR11, SMARCA5, ICMT, CCNB1IP1, BIRC5, FAM8A1, COPB1, SFXN1, CCNA2, CASP4, GSDME, SPINK13, RBM43, TOP1, KCNJ2, TBX21, DPP7, KCNK12, UBE2L6, MEF2D, FARSA, PIP4P2, INPP1, IFI35, CA12, MIPOL1, MX1, YWHAZ, DMAC2L, SPEN, GALNT4, BRWD1, PGM2, LSP1, ATP1B3, FBL, DUSP10, SLC45A3, GOLM2, GTF3A, SLC22A17, BLVRA, NGRN, METTL1, HOXA9, GPR137C, WTAP, TTL, RNF32, DHX34, FNBP1L, TERF1, ARIH2, RPL9, APEX1, SQLE, CLDN12, FAM156B, PSMB2, KLHL42, EPSTI1, AHNAK, MIER1, FAM177A1, MND1, WDR26, PHACTR4, PSPH, PMAIP1, APOE, CNIH4, ZBTB21, NSDHL, CYB5B, ZBTB44, ZNF654, FCRLB, VPS25, TMEM140, SERPINB2, ZNF219, RNF44, SS18, RAB31, DECR2, ARL2BP, CCDC69, FEZ2, FGFRL1, IL33R, HNRNPA1, KIAA1671, RRP8, NEK2, DNAJC27, ZNF395, LRRC38, HNRNPA1L2, NOP53, LCMT1, VPS50, GMEB2, UBE2I, PCTP, TMEM92, THYN1, FTSJ1, STRADB, SLC26A2, POLR2A, TMEM200C, TSLIG3A, CHURC1, KRT80, SLC35B4, CCDC85B, RUNX1, EPCAM, DPP3, FAM3C, MOB1A, GET1, NUP37, MAPK6, SPNS1, EIF4E, ZDHHC4, PJA2, PLSCR4, TMEM138, SERPIND1, ZBTB11, CAPN2, PDRG1, CKS2, GLO1, ETFRF1, RNASE4, ELOVL1, ZNF354A, CCDC141, GCNT3, PDE8A, DDX54, AFMID, HIF1A, AGA, TMEM97, MAP3K3, ZMYND19, NUDCD2, GTF2IRD2B, CNNM3, ARV1, CDKN2D, VPS33A, CXADR, TMEM53, BTN3A3, TFG, MTPN, KTN1, DVL3, IDO1, VIRMA, PRRT3, SEC31A, ZNF146, CREM, TRIP13, CPE, THBS1, ZNF226, SPA17, SEC24D, PPIH, RELN, MCM6, OSBPL6, CDC42EP4, JAZF1, TUBB2B, SELENOM, PLCXD3, SGPL1, SERTAD4, POC1A, ALG10B, KRT7, TIMCC, PPM1B, DUSP2, BOLA3, SRSF10, ARMCX6, ERGIC2, CPSF2, GCSAM, MUC13, LHX6, PPID, WWP1, B9D1, FGD3, MAPRE1, PGM3, HEBP2, ATG4B, PSD, PDCD4, NUMB, EPAS1, SNRNP35, CBR3, HNRNPA3, EEF1B2, MOGS, RFFL, TEAD4, LETM1, PTP4A1, RNF144B, WASHC3, NSMCE2, SYTL2, PSEN2, PABPC1, HES2, ISCA1, NCAPD3, ATOSA, ZNF558, ZNF616, CLDN1, TMEM106B, DBT, LAMP3, MBNL1, SLC25A6, INTS8, TUBB, MRPL36, DSC3, CHKA, RAP1B, ERAP2, ITGA6, ZC3HAV1, UQCR11, KIF20B, IL10RB, EIF2AK2, MALL, VGF, GPRASP2, TEX10, TFDP2, ZMYM3, MAGED2, SACK1D, PPARD, LGALS3, USP16, ARHGEF5, PLEKHB2, ZNF426, PHF11, FDX2, DNM1L, CREG1, CSDE1, DIPK1A, POFUT2, CTSH, GNA13, MRI1, KIF22, TAF5L, EIF4G2, HOXC8, ALKBH1, CPA4, ESPL1, RPL29, TXNRD2, HSPA4, CST6, GFPT1, LMO7, FCHSD2, ZNFX1, PDCL3, ABHD15, DCPS, STING1, INSIG1, ADRB2, RRAGA, TES, BCL3, FNDC3A, KIFC1, DCBLD2, HLX, ZZEF1, LIPA, MICA, TMED10, SDHC, POLE3, PCMTD1, HNRNPU, TOP1MT, ZSWIM4, DRAM1, FAM107A, SLC38A1, VAMP4, ASAP2, RBPJ, RPS6KA2, OPA1, MGST1, MCM2, KLHDC9, HSD17B2, PDGFRL, ZNF559, LDAF1, CBX7, SPTLC1, SCD, PRSS23, MEX3A, ACYP1, BTN3A2, PPCS, SLC35B3, ATXN1L, CSRP2, KANSL1, IDI1, BCS1L, HSPD1, SCD5, FOXJ3, CFL2, ZNF614, LMNB1, P4HA1, PAG1, ENDOG, PPAT, STAT2, TCP11L2, SNX3, CDC25B, MARVELD3, USP12, TCERG1, HINFP, SUMO1, AXIN2, SURF6, AMD1, TMCO1, MFSD11, RNF217, PIGS, RP2, MRPL9, POLR3G, SET, SEMA3E, DTL, POLE2, SDC4, PRKCI, ZNF83, ZNF18, SRP72, RNF149, MCM8, CCNG2, SMAGP, SLK, DSC2, ABR, ZNF695, CLIP4, DHX9, TUSC3, ATG10, KLF2, GNL3L, ATXN1, ADH5, AKAP12, HNRNPM, CDC42, HCFC1R1, GOLT1B, ERBB3, IFITM3, TMEM115, CHCHD6, MAT2B, AAMP, ARPC5, IFITM2, PAIP2, WRAP53, DYRK2, SLC35F3, URB2, SGK1, CD70, WDR41, VPS36, SKIC3, SNRPB, EEPD1, PIAS3, CD59, CYP2J2, FUT3, ZDHHC6, ADAMTS1, UFM1, OTUD6B, STRN, FKBP14, OASL, CLDND2, KPNA7, CDC45, HIF1AN, FDPS, ARL5A, IL15, RFX5, RFWD3, ODF2L, SELENOT, SLC2A10, KLLN, PPP2R5B, SLIT2, USP48, DEPDC1, FBXL12, HIGD1A, ZMAT5, NFIB, HK2, COMMD8, NSFL1C, H2BC11, LAMB2, KIF4A, PNPT1, DSG2, PBX2, RBBP4, BIVM, RBBP7, FLVCR2, LRWD1, MRPL23, RAB8B, GIGYF2, ZNF25, KANK1, CD164, CREB3L2, SH3D19, FAM86B1, RAB35, NOP56, RBM3, PLS3, FRMD8, SPAG9, HMGB3, ATMIN, SCRN3, PIP4K2A, PLCL2, JMJD1C, SAR1B, LSM14A, CLDN11, CCNG1, B3GNT6, NCBP1, SLC25A16, KRAS, RGS2, ZBED4, CBFB, B9D2, SRPX, PTX3, TDP2, KLF6, SEMA5A, SAMD9, TPM3, ZNF425, ANKRD29, FCGRT, LONP2, SARAF, ATAD2, TAF8, ZNF611, CADPS2, NUAK1, ARF3, TCFL5, NAB1, RABEPK, NDRG3, XBP1, DSTN, IGSF3, POGLUT1, OAS3, PCBP2, PTGER2, NT5C3B, ZNF266, NMD3, NUDC, MAP4K5, EMILIN2, RSAD1, TMEM156, EDC4, NHP2, RDX, GABPB2, SRP9, TSPAN6, PLAC8, MYO3B, CDKN2B, OSBPL3, TMEM214, EPOR, TOR1A, SSRP1, STC1, DNAJB6, SHTN1, MAP1B, CALML4, FIZ1, RAP2C, CRABP1, FHL1, C1GALT1C1, NVL, TLCD4, TCP1, TP53INP1, CD68, AP2B1, SERPINB7, LY96, VPS26C, OSR1, SPAST, TMEM45A, ILK, ZNF296, XK, ZDHHC14, FEM1A, KRT18, KITLG, ANTXR2, RRP1, ANO10, STAT1, ZFP36L1, MTDH, SDHAF1, PRKCH, ZFP36L2, PRCC, CAT, ACSF2, AFAP1, PTPRR, F2RL1, PAPSS1, UBE3A, FOXN3, REXO4, SHISA5
